Source: Rummagene, which extracts columns of genes from supplementary tables. Genes are given as human symbols even where the study used another organism, and not in the table's order.

Genes (19): CCN2, COL1A2, COL3A1, DCN, GAPDH, MKX, MMP1, MMP13, MMP14, MMP3, MMP9, SCX, TGFB1, TGFB3, TIMP1, TIMP2, TIMP3, TIMP4, TNC
Column: ijms-22-12798.nxml--Gene
Caption: SYBR Green Mastermix (Bio-Rad, Hercules, CA, USA) on a qTowerG (Analytik Jena). The primers (**Table 1**)  Primer sequences used for qRT-PCRGAPDHCOL1A2COL3A1SCXTNCDCNMKXCTGFTGFB1TGFB3MMP1MMP3MMP9MMP13MMP14TIMP1TIMP2TIMP3TIMP4

Paper: PMC8657831
